Source: Rummagene, which extracts columns of genes from supplementary tables. Genes are given as human symbols even where the study used another organism, and not in the table's order.

Genes (79): NSMF DYSF MSI1 BGN VAX2 GDI2 H3C11 EAPP COL2A1 ALDH16A1 REEP5 S100A10 ID1 MGP SRMS FRMPD1 MAPK8IP3 KICS2 EBNA1BP2 PTCH1 OLFM1 CROT OAS3 JAKMIP2 BAHD1 ALPK1 UBA52 TCP1 SORCS3 STX18 NDRG1 PLEKHM1 PITRM1 DSCAM BTF3 CBLN1 BMF SLC25A5 GHR SOX6 HMGCS1 H3-7 PTK6 POU6F2 HNRNPA1 ENOX1 FILIP1 CREB3L1 RPS26 TATDN3 RAC1 LGALS4 LSM2 CRTAP CPED1 RPL18 ARMC10 MCM2 LCN8 ISCA2 PCBP1 MBOAT7 PARP9 IQGAP2 CSNK2A1 H2BC11 H2BC18 CREB5 DSTN CTSH ANKRD55 HSPB6 PLA2G6 ROBO1 CDA PRKG1 DPYSL4 TIMP2 CSPG4
Column: zjv017183828sd2.xlsx-Sheet1-Unnamed_1
Caption: Supplemental file 2

Paper: PMC6096809
